Source: Rummagene, which extracts columns of genes from supplementary tables. Genes are given as human symbols even where the study used another organism, and not in the table's order.

Genes (6): CLIC1 BAG6 PRB3 C6orf47 MSH5 GPANK1
Column: 41598_2023_Article_31768.nxml--IG
Caption: productivity significantly higher than the regional average (397.29 kg ha-1), as shown in Table **8**  Carioca bean genotypes evaluated in competition trials in the years 2014 and 2015 and average grain productivity (kg ha-1)G1G2G3G4G5G6G7

Genes (8): GPANK1 PPT2 BAG6 WHR1 PRB3 MSH5 CLIC1 C6orf47
Column: 41598_2023_Article_31768.nxml--Par

Paper: PMC10033516
